Source: Rummagene, which extracts columns of genes from supplementary tables. Genes are given as human symbols even where the study used another organism, and not in the table's order.

Genes (34): ACAP1, ADGRG5, ADRA2A, BLNK, CARD11, CARMIL2, CCL19, CD22, DEF6, DENND1C, DGKA, FCER2, FCMR, FCRL3, GMDS, INPP5D, IRF4, JAK3, KEL, KIAA1191, LTB, LY9, MAP4K1, MMP1, NIBAN3, PAX5, POU2AF1, RUBCNL, SEPTIN1, SHISAL2A, SLC17A9, TMC8, TRAF5, ZC3H12D
Column: 41467_2025_60255_MOESM7_ESM.xlsx-Fig2b-Genes

Genes (27): ADAM12, AGER, CCL19, CILP, COL11A1, COL1A1, COL3A1, CPXM1, CTHRC1, CTSK, CXCL10, DERL3, FAM167A, FCRL5, GREM1, ITLN2, KIF26B, LGI2, LRP4, MUC15, NPL, SLC1A3, SLC2A5, SULF1, SULT1C2, THBS2, VCAM1
Column: 41467_2025_60255_MOESM7_ESM.xlsx-Fig3b-Central_vs_NL

Genes (29): AIM2, ANKRD22, CALHM6, CD79A, CNR2, CXCL10, FCER2, FCMR, FCRL1, FCRL2, FCRL3, GALNT5, GBP5, IRF4, IRF8, LTB, MFAP3L, NGFR, NIBAN3, P2RX5, PAX5, RUBCNL, SIRPG, SLCO5A1, SP140, TAGAP, TNFRSF13C, TRAF5, ZC3H12D
Column: 41467_2025_60255_MOESM7_ESM.xlsx-Fig3b-Internal_vs_NL

Genes (33): ADGRG5, ADRA2A, C6orf89, CCL19, CDCA7L, CNTN1, CPM, CXCL9, DRAM1, DSG2, DUSP5, EML6, EPDR1, FCMR, FGFR2, GPR82, HDAC9, IL12RB2, LTB, NDNF, NLRC5, PCED1B, REPS2, RGS1, SEC14L6, SEPTIN1, SERPINB9, SHC3, SLC39A8, STIL, TMEM178B, TNFAIP3, TNFRSF13C
Column: 41467_2025_60255_MOESM7_ESM.xlsx-Fig3b-External_vs_NL

Paper: PMC12125219
